Paper: PMC7700753
Gene lists read by software from the paper's tables and supplementary files (Rummagene). Names were converted to human gene symbols, whatever the organism studied; row order is not kept.

Column: v1.xml-Table_1-Marker
Genes (10): SF1, OTP, SOX10, SALL4, ERG, PAX6, NKX3-1, INSM1, SATB2, PAX8
